Paper: PMC11388764
Gene lists read by software from the paper's tables and supplementary files (Rummagene). Names were converted to human gene symbols, whatever the organism studied; row order is not kept.

Column: mmc2.xlsx-Table_S1-Unnamed_2
Genes (118): HLA-DRB5, BAG6, CXCL12, CADM1, PTN, DLL4, LAMB3, TNFSF13B, THBS2, CCL14, CCL3L3, ADGRE5, LAMA5, CXCL3, LAMB1, IFNG, COL6A3, HLA-DPA1, PTPRM, PDGFC, MPZL1, HLA-A, EFNB2, CCL3, TNFSF12, CD8A, HLA-DQB1, SCGB3A2, FGF7, GDF15, LAMA4, HLA-DQA1, VEGFA, LAMB2, GZMA, ALCAM, TNC, HLA-DQA2, HLA-DOA, AREG, COL6A2, ICAM2, ESAM, HLA-DMB, COL4A1, DSC2, ANGPTL2, F11R, PTPRC, FN1, SEMA3C, CCL18, CSF1, HLA-DPB1, CXCL8, RETN, IGF1, LGALS9, HLA-C, TGFB3, ITGB2, OCLN, ANGPTL4, MDK, HLA-DMA, CDH1, ICAM1, PECAM1, C3, LAMA2, LCK, MIF, OSM, HLA-DRA, SELL, GRN, CCL2, HLA-DRB1, EDN1, CD69, POSTN, EREG, ADM, THBS1, COL1A2, CDH5, HSPG2, VEGFB, AGRN, NAMPT, GAS6, SPP1, HLA-E, CD99, ANGPT1, IGF2, CCL17, SEMA4D, JAM2, CLEC2B, TGFB1, JAM3, HLA-F, APP, SIGLEC1, ANXA1, CCL5, EFNA1, SELPLG, COL1A1, HLA-B, CXCL2, CLEC2D, COL6A1, HBEGF, LAMC1, COL4A2, THY1

Column: mmc2.xlsx-Table_S1-Unnamed_3
Genes (77): TLR4, CD6, CXCR4, NOTCH4, SDC4, IGF2R, SDC2, JAM3, HAVCR2, CEACAM5, PTPRM, LILRB3, CDH1, VCAM1, DSG2, CCR1, F11R, PTPRC, CDH5, OCLN, EPHA2, PARD3, CD4, CD47, CD36, PLXND1, CALCRL, CDH11, FGFR1, EPHB4, SDC1, DAG1, NOTCH2, AXL, EDNRA, SPN, NOTCH1, KDR, KLRB1, F2R, LRP1, CD8A, TGFBR2, ICAM1, CADM1, CD34, PLXNB2, FPR1, CD55, JAM2, PODXL, TNFRSF13C, FLT1, SORT1, MRC1, MARCO, ICAM2, SELL, TNFRSF12A, ESAM, MPZL1, INSR, ACKR1, CD8B, CD74, TEK, EGFR, NCR3, PILRA, CD44, PDGFRA, CD99, CAP1, C3AR1, PECAM1, NUCLEOLIN, CSF1R

Column: mmc2.xlsx-Table_S1-Unnamed_8
Genes (37): PECAM1, TNFSF12, GRN, TNFSF13B, FN1, ALCAM, ESAM, SELL, EGF, MIF, OCLN, PTN, SEMA3F, ADGRE5, THY1, SCGB3A2, THBS1, ITGB2, MPZ, CALCR, APP, RNASE2, PTPRM, OSM, SELPLG, NAMPT, VEGFA, SPP1, AGRN, CDH5, IGF1, CRYGC, F11R, CHDH, LCK, CD99, PTPRC

Column: mmc2.xlsx-Table_S2-Supplementary_Table-S2_Mutation_characteristics_in_distinct_LUAD_classification
Genes (27): U2AF1L4, ATM, RB1, CDK4, CDKN2A, TP53, KRAS, BRAF, MET, AKT1, STK11, CCNE1, CUL3, MDM2, EGFR, PTEN, CCND1, KEAP1, NF1, ERBB2, RBM10, NFE2L2, ARID1A, ARID2, SETD2, PIK3CA, ARID1B

Column: mmc2.xlsx-Table_S3-Supplementary_Table-S3_The_result_of_differential_expression_analysis
Genes (169): SEMA4G, INAVA, IGF2BP1, CD300C, MUC5B, MUC13, CD163, SLC43A3, PLCD3, RARRES2, FXYD4, MMP9, SERPINA4, INSL4, PSCA, CYP4F3, PPP2R2C, SACK1B, CAPN6, FCGR2B, LAPTM5, TMEM63C, SAMSN1, TFF2, IGF2BP2, DPT, ABCC2, IGFBP1, POF1B, FA2H, KYNU, FCER1G, LAMB3, SLC7A2, ANXA10, KLK6, LILRB4, CDH17, KRT81, C1QC, CXCL9, CD300A, DSG2, CD79A, GJB3, FAM110C, SLAMF7, USH1C, WFDC10B, MISP, FCGR3A, CLEC7A, ENTPD2, WFDC3, EVI2A, GPR34, FOXA3, HNF4A, THBS4, RNASE6, BMP5, GPR84, IL10RA, SLC7A11, HMGA1, AQP9, GPR183, HAVCR2, LAIR1, KRT13, B4GALNT2, CXCL12, APOE, LAMC2, WAS, PPP1R14D, MSR1, ABCA4, AIM2, GCNT3, NQO1, MS4A4A, CSF1R, TXNRD1, AHNAK2, ID1, EPHA2, GFRA3, RGS1, F13A1, CPLX2, RTN4RL2, KRT17, CLEC5A, DEFB1, HCLS1, EPS8L3, CRYBG2, TCN1, LSP1, SMOC2, HGD, GCLC, GMFG, VAV1, KRT6B, COL8A2, ALOX5AP, SLCO4A1, CRABP2, STEAP4, AKR1C2, SPTB, FCGR1A, CD3D, KCNA3, CD86, PKP2, ICAM1, PILRA, C3AR1, XKRX, SLC15A1, PLEKHS1, NR0B1, OMD, ARL14, CD14, PTPN22, MYO1G, IL4I1, GLIPR2, ARHGEF4, POPDC3, BCL2A1, UPK1B, SIGLEC9, ASAP2, WDR72, ITGA6, SLA, AKR1C3, TESC, KLF5, IL22RA1, CLIC6, MZB1, GPR68, FERMT1, FCGR2A, LAMA5, KIAA0319, SYT13, UGDH, CYP2C18, TSPAN1, SPINK4, GJB5, MUC5AC, CA12, SDCBP2, AMN, TNFRSF17, PKP1, CORO1A, SLAMF8, F3, FPR3, TM4SF5

Column: mmc2.xlsx-Table_S3-Unnamed_3
Genes (99): CHRNA9, S100A14, PLOD2, CES1, CA4, PLAAT2, TBX15, CCL11, FGFR3, MMP12, KRT4, EPYC, PLLP, FGFR4, NR3C2, QPCT, LOX, TNFAIP6, MFAP5, NXPH4, TSPAN7, ALDH1L2, THBS2, CCNP, FAM3D, CCL20, ALDH1A1, HNF1B, NPNT, ADAMTS4, VILL, SCARA3, SLC6A3, CCN4, P4HA3, DAPK1, GSTA1, KISS1R, MECOM, PCSK2, ALS2CL, ASPN, TUBB2B, CILP2, ADAM12, CLIC3, CAPN9, ABCC3, ASCL1, MXRA5, C13orf46, UPK3B, TWIST1, HTRA3, FOSB, SLC16A5, HES6, DUOX2, P3H2, IBSP, KLF15, SMKR1, SPINK5, DNAJC12, GPRC5A, RAP1GAP, COL5A1, PGCKA1, C9orf152, LIPH, FOXQ1, NPTX2, COL10A1, KCNQ1, ANKRD29, MB, PLA2G10, SHH, MYRF, MEDAG, SV2A, SCG5, ADAMTS12, PAX9, RCN3, AGTR2, AADAC, PRSS12, INHBA, BPIFB2, COL3A1, COL1A2, SYNDIG1, SOSTDC1, POSTN, HILPDA, DLL3, GAS1, BPIFA2

Column: mmc2.xlsx-Table_S3-Unnamed_6
Genes (230): SAPCD2, ANLN, KLHDC7A, CXCL5, SNX30, AQP1, PRAM1, KLRB1, CCL23, FMO5, LTB, TROAP, TPSAB1, DEPDC1, CX3CL1, RTN4RL1, IVL, CCR5, SLC39A8, HP, FGL2, RAB7B, MMP7, CCL22, GNG4, PARP15, AKR7A3, MYBPHL, CTSV, CYP27A1, FOXM1, SPIB, COL6A6, SIGLEC1, CDCA3, CD40LG, CTSG, CD83, ANKRD44, APOH, CDKL2, ABCC6, ZAP70, C4B, RRAD, MDFI, TPPP3, CCR4, CCL18, CCNB1, MYOZ1, NRGN, NUF2, ZNF750, ITM2A, CPVL, HLA-F, FCMR, LGALS2, MCM10, DLGAP5, PLA1A, HOPX, SELENOP, CDC45, WFDC2, CACHD1, C16orf54, UCN3, KCNJ5, CCR2, PLK1, LRRC31, KIFC1, CFTR, PLD4, TMEM130, PRAME, CLEC12A, FGR, TLR7, FGD2, NEK2, RASGRP2, KIF4A, CD3E, AURKA, FCGBP, GIMAP7, MMP1, SPN, CD69, SELPLG, PTHLH, CEMIP, RHEX, SLC46A2, CX3CR1, CYP4X1, NDNF, CCR7, GAS2L2, EEF1A2, PTPN13, TMT1A, SCIMP, MYEOV, CLEC3B, CR2, CDCA5, LGALS9, GABRE, DRAM1, IGF2BP3, HLA-DOB, KIF23, SERPINA1, LCP1, NFAM1, PRR15L, PITX1, KIF2C, MAGEA3, MAGEA6, CFD, TOP2A, PIMREG, CLTRN, RRM2, GAPT, DOCK2, TMEM100, LRRC36, ARHGEF6, PPP1R1B, FHL1, SLC7A5, RASAL3, CYFIP2, ALOX5, TPX2, MKI67, CCNA2, ESYT3, SLC16A14, PFN2, SNX20, HPDL, MGP, NPC2, BUB1B, FABP4, SELL, CCNB2, HJURP, CH25H, SLCO2B1, TRIM22, FMO2, MS4A2, ARHGAP30, CA3, SPMIP6, CD22, MPEG1, DES, PRKCB, NDC80, MELK, PLA2G12B, CLIC2, ST3GAL5, CDC20, NPW, PBK, CAPN8, CACNB1, SFTA2, P2RY12, B3GNT8, HABP2, STC2, EXO1, CD1B, ACSS1, CD5, TPSB2, APOBEC3H, CT83, CD6, FAM184A, NTS, FST, ITGAL, IRF8, MS4A8, CGREF1, NCAPG, CHGB, TLR10, PTGDS, AURKB, ADRB2, DPEP2, FRZB, FCN1, LMO3, TBC1D10C, KCNJ15, SLC6A8, PLAAT4, CDC6, GJB2, IKZF1, SCN7A, CENPF, MFAP4, C4A, PLCB2, KCNK5, CEP55, JAML, CDKN3, TRIP13, ADGRF5, LPL, FGG, CISH, FBP1, TESPA1
